Paper: PMC11012983
Source: Rummagene, which extracts columns of genes from supplementary tables. Genes are given as human symbols even where the study used another organism, and not in the table's order.

Column: ijms-25-04110.nxml-Table_1-Gene
Genes (17): MECP2, SMC1A, GRIA3, ATP6AP2, NEXMIF, SYN1, PCDH19, SLC35A2, ARHGEF9, ALG13, IQSEC2, PIGA, FLNA, SLC9A6, CDKL5, ARX, DCX
